Paper: PMC10599805 (part 18 of 18)
Gene lists read by software from the paper's tables and supplementary files (Rummagene). Names were converted to human gene symbols, whatever the organism studied; row order is not kept.

Column: res-133-791-s005.xlsx-Vascular_PAD_Cluster_Markers-Gene
Genes (471): IGFBP5, ENPP2, ABLIM3, ITFG1, PLCB4, SMYD3, GUCY1A1, RERG, FAT4, EMCN, PTPN14, FBXL7, DENND2B, THSD7A, ATP8A1, MAPK14, EPS8, RNF213, MAGI1, PTPRK, DISC1, HIP1, DGKH, RNF144B, EBF2, PODXL, RUNX1T1, SHANK3, TPST1, SNX13, CTNNB1, NCKAP5, PPM1D, FLT1, GRB10, CMIP, APP, MYO1B, ADCY3, CTNNA1, PTPRG, MGAT4A, NHSL2, LPP, CDC42SE2, FGD4, SMURF1, PUM2, CNTNAP3B, VEGFC, DIP2B, PDE5A, AFAP1L1, COL1A2, NID1, RPS6KA2, PREX2, HDGFL3, CLIC4, GSE1, TRIM25, PALMD, EHD4, TEK, CD44, AGO4, PARP14, CALCRL, RGS5, YES1, PLXDC2, PKN3, ENG, CCND3, CTNNA3, TPM1, TIE1, PRAG1, NEB, DEPTOR, MAP3K1, LNX1, CDH6, ARHGAP42, DAB2IP, ZFHX3, SEMA6A, TSPAN9, EXOC6B, CEP68, PIK3R3, FLI1, ARHGEF3, PDE1C, MYH11, RBP7, EML1, ARHGAP15, PAFAH1B1, SHROOM4, MYCT1, TGFBR2, STIM2, SEMA5A, SULF2, ATAD2B, TBCD, COL15A1, SLC44A2, DOCK4, RDX, AKAP13, PPP3CA, ARL15, CALD1, CRISPLD2, ATF7IP2, LDB3, RNF125, ZFP36L2, COL6A3, NOTCH3, WWC2, ROBO1, CPNE8, ELK3, TANC1, STK10, HPCAL1, TMOD3, EXOC6, NUAK1, COL27A1, PRKCE, SYNPO2, ADGRL4, ITGA6, MYO6, BTNL9, GNAQ, LMCD1, NEDD4, TYW1, IL33, CACNA1C, ARHGAP26, SORBS2, MAMDC2, SOS1, HMCN1, AHR, PALM2AKAP2, TLK1, ADGRB3, CDK12, TLN2, ZNF83, ABLIM1, RGS3, ANO2, WNK1, CD59, KDM6A, HDAC7, DGKE, PHACTR1, F8, PITPNB, INPP4B, BMPR2, UBA2, RCAN2, CDH5, MRTFB, NR2F2, FRY, GJC1, DPYSL3, COL6A1, ANTXR1, DACH1, MECOM, FLNB, CDK6, CADPS2, HEG1, RNF220, HIF3A, SP100, TSPAN18, MAP1B, LIMCH1, ARAP3, PLSCR4, ATP8B1, KLF7, SLIT3, FOXP1, SPTAN1, NBEAL1, RAPGEF2, SH3RF1, ADAM10, TGM2, OPHN1, EFNB2, MTREX, RIN2, PITPNC1, LAMA3, PAN3, CAMTA1, METTL15, PLXNA2, MED13L, ARHGEF7, CASP10, IFNAR2, DYNC2I1, PARD3, ADARB1, CCDC85A, CPE, GALNT18, ADGRL3, VSIR, PLCB1, NBEA, TPO, LYST, JAM2, RALGAPA2, STK38L, SETBP1, SYNE2, MAP3K5, AFDN, PECAM1, RFX3, LRCH1, CFLAR, ZDHHC17, TUSC3, APOL3, PDE1A, CD74, TMTC1, PTEN, ADAMTS12, PCNX1, CYTH1, ZCCHC7, INPP5D, FBXL17, COL5A3, ARHGEF17, EPB41L4A, ERG, CLEC14A, SPARC, PLCG2, COL6A2, BLTP1, COL5A2, ARHGAP6, RREB1, ELMO1, FABP4, RPS6KA3, UVRAG, ZNF33A, CRYBG3, NAV1, ADCY4, LMOD1, DYSF, ST6GALNAC3, ITGA7, CYYR1, EFNA5, RNF19A, LRRFIP1, GARRE1, SPECC1, FUT8, NCKAP1, SLFN5, CDH13, MAST4, EPAS1, ARFGEF1, DIPK2B, CDK17, FHL5, BCR, STOX2, TM4SF1, CMTM8, MAML2, LRMDA, DMD, FGD5, ANO1, RASGRF2, COL3A1, ACTR2, PPP1R16B, ACTA2, TTC28, GRK5, ZEB2, RIN3, ZFAND3, CACNA2D1, CLIC5, PTPRB, NOTCH4, STEAP4, MYRIP, ABCC9, SEC14L1, RBPMS, OXR1, KLF3, LDB2, ARHGAP31, PKHD1L1, KLF2, RAPGEF5, IQCK, IGFBP7, TSPAN14, IFNGR1, AXL, DNM3, PHF3, PLCL1, ZSWIM6, HLA-B, MCTP1, FIGN, PIK3C2B, TRIM13, EGFLAM, CTTNBP2NL, ARHGAP29, GMDS, PPP1R12A, KIAA1671, MAPKAP1, ARHGAP44, TTN, ZNF366, AFF1, PRKCH, CDR2, TSHZ2, MET, KAT2B, PLVAP, PRKG1, PPP1R13B, FRYL, LRBA, GUCY1A2, PDGFB, FAM135A, GIPC2, CEP192, PTPRM, SOX5, SKAP2, EIF4G3, GIMAP8, RGS6, JCAD, MCC, ZNRF1, ARB2A, MGMT, SIPA1L1, COL1A1, ARHGAP10, PDGFRB, CHD7, ETS1, APBB2, KLHL5, ATRX, NCOA3, PKP4, LAP3, MMP28, A2M, JARID2, EGFL7, CD34, HIPK3, ITPR2, CAV1, CNTN4, ANKH, EPHA4, PDE3A, DAAM2, TCF4, CD2AP, NFASC, SYNE1, CTNND1, TMTC2, SWAP70, C1orf21, GFOD1, PLEKHG1, SUN1, GPRC5B, CSGALNACT1, PRRX1, STX8, PHKB, TDRD3, NFAT5, TJP2, DOCK1, SHE, ID1, EFHD1, DLC1, VWF, FRMD3, CCSER1, CTNNBIP1, DOCK10, RAPGEF1, LMBR1, CEMIP2, ERC1, ICA1, EDNRA, KIRREL1, GNG11, LIMS2, LIFR, STUM, RASSF3, GIT2, ITIH5, SYTL2, RESF1, CCDC88C, MYO1E, DOCK9, PPP6R3, KLHL23, IFI27, IRAG1, ARHGAP17, TNPO1, LDLRAD4, SGIP1, TSPAN7, RNF144A, GUCY1B1, LPAR6, TECPR2, GON4L, CLMN, FAM219A, LUZP1, RORA

Column: res-133-791-s005.xlsx-Vascular_nonPAD_Custer_Markers-Gene
Genes (473): CDK19, PRAG1, SOX13, KCNB1, ABLIM3, RNF144B, CACNA2D1, DGKH, PGM5, LHX6, ABCC9, PIK3R3, PECAM1, PRKD1, ZNF521, ST6GALNAC3, CLMN, PLEKHA7, TLL1, RAPGEF1, DAAM2, ADCY6, SMURF2, CXCL12, ETS1, SOBP, PTEN, RERG, NEBL, SPTBN1, NR2F2, FAM171A1, USP54, ARHGAP44, SMAD6, PALMD, MARK1, EDNRA, STOX2, CA4, CAPN2, SEC14L1, SORBS1, CD36, FUT8, PDIA5, QKI, SLIT3, PDCD4, UBE2E2, ARHGAP26, RIN2, LGALS3, TCF7L2, CTNNA3, CLTCL1, SRGN, MAP1B, BTNL9, ICAM2, MAP3K20, SPECC1, CFLAR, B2M, LNX1, IFI44L, LMOD1, PDGFB, DOCK8, CRYBG3, PARVB, MAST4, PPFIBP1, LIMCH1, SASH1, RORA, EGFLAM, DOCK4, CTTNBP2NL, CMIP, CEP68, PAWR, MPPED2, CACNA2D3, MYO1B, CNTNAP3B, ZDHHC20, CCDC85A, DISP1, SYNE1, PCSK5, ATP8B1, FGF12, MCC, MYL9, KLHL5, ACTA2, CARD8, EPAS1, ARHGAP18, CMTM8, PDE1A, CEACAM1, HNRNPH1, ITGA1, DLL4, ADGRL3, MAP4, TCIM, NRP2, EXT1, MTUS1, TPO, PIK3C2B, FRYL, PPP3CA, SH3RF3, IL1RAPL1, DLC1, CEP85L, CDH6, MGLL, AUTS2, ANO2, FOXN3, STAMBPL1, TTLL7, WNK1, ENOX1, RGCC, ROBO4, RAMP3, NOTCH4, MYRIP, ACVR2A, PELI2, ZNF366, HIF3A, CTNNBIP1, MYLK, RNF125, GJC1, TPST1, CDKN1C, LIFR, STXBP6, SEMA3G, CDH13, RBMS3, BNC2, ABCB1, DNM3, ADAMTS12, PBX1, SPAAR, ST8SIA6, PTPRM, FRY, PTPRB, IGFBP5, ITPR2, KALRN, XAF1, MET, PALM2AKAP2, CACNB2, FBLN2, LRMDA, ADCY5, HSPG2, TRIM2, PTGDR, PLPP1, ARHGEF10L, ENG, EBF1, TSHZ2, ADGRF5, PLD1, COL27A1, FLNA, MT-CO3, ULK4, MYOM1, CPXM2, CDR2, CACHD1, PRKCH, COBLL1, IGFBP7, INPP4B, PPM1H, ARHGEF17, POLK, VWF, RBMS2, AKAP13, SLC1A1, TBCD, RASA4B, PAG1, ITGA5, KIF1B, TSPAN2, SIDT1, DOCK11, PLCE1, MECOM, IL1R1, ZEB2, ATP1A1, ZFPM2, CPE, NBEAL1, HMCN1, AMD1, TMEM87B, TFPI, PDE3A, MAMDC2, SH3RF2, ABLIM1, COL6A2, F8, PHACTR2, LAMA4, NUAK1, LRRC8C, ITIH5, SYNPO, FABP4, ANO1, ADCY3, IFI27, CNNM2, UACA, NOS1AP, ATP10A, PEAK1, TPD52L1, ATP13A3, SHANK3, CTNNAL1, EMCN, LHFPL6, EFHD1, NTN1, SYNJ2, FLT1, ANTXR1, MYOF, KIAA1671, MFGE8, ANXA3, ZFHX3, COL6A1, HIPK2, EFNB2, MCTP1, ZHX3, RCAN2, ACKR1, LAMB1, NCKAP5, FAM135A, RAPGEF4, CELF2, EPB41L4A, ERC1, STARD9, DACH1, KLHL29, ADGRB3, MYO5C, SNCAIP, LPCAT2, MYO10, GCNT1, COL15A1, SH2D3C, ACACB, SOX5, CYYR1, MLLT3, ACTN1, RHOJ, KIAA1217, ST8SIA4, SULF2, CD300LG, EPS8, ITSN2, TGFBR2, TM4SF18, ENAH, LYST, PTPN14, HDGFL3, SV2B, GUCY1A1, SLC38A11, ITPRID2, PRRX1, NOSTRIN, FAT4, SETBP1, FIGN, SH3PXD2B, RNF220, CDK6, TLN2, ARHGAP42, CFH, TMEM63A, ELMO1, COL5A3, MYH11, ARL15, PLAT, EXOC6B, PODXL, FLI1, PARD3, SEMA5A, CAPZA2, CACNA1C, DAPK2, PRCP, ST6GAL1, PRKX, CD44, FABP5, ADGRG6, CDK14, EPB41L2, HLA-E, PLCG2, NEXN, CLIC5, FOXP1, MAGI1, ELN, TGFBR3, ITGB4, HIPK3, ELOVL7, ITGA7, COL4A2, PLSCR4, DENND2B, WDFY3, WARS1, GALNT18, PDE4D, CD200, CPAMD8, COL4A1, PRDM16, PLCB4, CALD1, EBF2, FHL5, NFASC, JAG1, PDGFRB, NOTCH3, TJP1, XKR6, GPRIN3, TCF4, LRRC1, ITGA6, ARHGAP29, PLVAP, ARHGAP6, HEG1, TEK, ID1, KLF2, NHSL2, PTPRE, HECW2, PPP1R12B, MCF2L, SEMA6A, ITPR1, SLC8A1, PPARG, PLCB1, PITPNC1, COL8A1, BMP6, EGFL7, PDE1C, GRIP2, SORBS2, IRAG1, NTN4, GALNT15, FLNB, FRMD3, TBX2, LDB2, TSPAN18, PRKG1, ADGRL4, AFDN, RGS6, STEAP4, PITPNM2, TNFSF10, PLXNA2, AGAP1, CDH23, UTRN, CNN3, SYNPO2, ITPKB, SYTL2, DAAM1, PRKAG2, MERTK, SHE, VEGFC, UBA2, MDFIC, ATP2B4, EPB41L3, TPM1, NHS, RASGRP3, ENTPD1, CRTC3, ADAMTSL1, ARHGEF15, ARHGAP10, EEPD1, DMD, THSD7A, ERG, KLHL23, NRP1, IFNAR2, SPARCL1, SLC12A2, RERE, JAM2, LPP, PLCL1, FMO2, GUCY1A2, RIMS1, C1orf21, RGS5, RASGRF2, CTNND1, PKP4, TNS1, BMP5, MAP2, RALGAPA2, IL6ST, KITLG, PKD1L1, RBPMS, ITGA9, LBH, ATP8A1, YES1, NAV1, PACSIN2, SHROOM4, PLXDC2

Column: res-133-791-s005.xlsx-FAPs_PAD_Cluster_Markers-Gene
Genes (1121): RBPJ, PON3, XG, PLK3, UBE2H, ANTXR2, DNAJA1, DCAF10, DCN, PRRX1, GUCY1A1, GSE1, RALGPS2, CDK8, MT-ATP6, SUCLG2, AKAP12, SUGCT, SSH2, MYOC, SPTAN1, ZC2HC1B, PDE10A, LRRFIP1, PLEKHH2, PLEKHA5, PDS5B, HSPG2, MCM9, ZNF704, PLEKHA6, FBLN1, LMNA, AFAP1, KREMEN1, ZNF652, MAN1A1, GLRX, CFH, FADS2, VPS41, CDC42EP4, RORA, CACNA2D3, CCNL1, SMG6, BMP6, GXYLT2, OSBPL3, TNRC6B, GLS, TMEM131L, STK39, STAT3, KLHL18, CD99, PDK4, CPLANE1, STK32A, PLXNA2, OSBPL10, SLIT3, SRSF7, CHST9, SCN7A, MT-ND3, ZNF385D, DNM1, VCAN, PID1, DNAAF9, FBXL5, NFATC1, MLLT3, RNF115, ZSWIM6, CCDC80, EYA1, DYNC1I2, TBC1D2B, NOTCH2, TANK, EGR1, SDC2, RNF212, TRAK2, KCND2, PALM, AGTR1, HLTF, RHOBTB3, CDON, IGFBP3, FAM110B, RUNX1T1, OGFRL1, GFPT1, MT-CO3, ALDH1A1, MBTD1, SYNE1, PTMA, SUSD1, SCLT1, MVP, NAALADL2, LIFR, GUCY1A2, ITGA11, ZNF106, COL5A3, IREB2, HMCN1, ZFAND5, NCKAP5, PTPN13, PHLDB1, MFAP5, ANKRD44, ITGB5, DENND2B, TIMP2, NCALD, KPNA1, SOD2, ANXA4, PDK3, MT-ND5, NEK1, LMO3, JUNB, IQCN, MGLL, ADAMTS2, ANGPTL1, CXCL12, SLC7A6, ADAM19, DENND6A, KCND3, FOXO1, ZHX3, RFTN1, FYN, KLHL13, ACTA1, NREP, KATNAL1, TMOD1, EPN2, SEPTIN6, FGFR1, ANGPTL2, TASP1, ANGPT1, PSD3, TLN2, CSNK1G3, FSTL1, TPT1, PCSK7, ADAMTSL1, EMP1, TENT5A, IL16, APLF, SLC19A2, KLF2, ADGRA2, CCM2, RNF213, KANK1, THBS4, SYTL4, PLD5, LRP1, KLF12, RUSC2, KCTD3, DPP4, RNF24, SNX9, COBLL1, ZC4H2, MPDZ, DOK6, CMKLR1, COL1A1, BMERB1, IRAK3, TRIM22, SP3, CUX1, MID1, FLRT2, SNED1, DCAF6, CUL5, PTPRG, UACA, PDGFD, POFUT3, SASH1, AGAP1, CACNA1C, MYCBP2, FMO2, SRPX, HYCC1, LONRF1, MYO1E, ZBTB7C, KCNS3, CAPZB, CLMN, NHSL1, STIM1, HEG1, DDHD1, COL6A3, ITGA5, ATP11B, ATF7IP, LPCAT2, AGO4, BTG2, CLASP2, SLC24A3, RYBP, TSHZ2, XIAP, BMPER, PTGIS, COLEC12, EVI5, NAA11, PPL, TBX15, KCNH1, MUSK, MAP4, EPB41L2, RFTN2, CDKL1, TACC1, ABCA6, RGL1, C3, MGP, ENPP2, PDGFRA, RND3, CYP4Z1, LRP4, PI16, PPM1B, NR3C1, MACF1, YWHAZ, RSRP1, ERCC1, RBFOX2, LUM, RAB3GAP2, ARHGAP12, C1orf21, TAGLN, PER2, DYRK1A, MTA3, ZBTB46, NCOA1, ASTN2, PLD3, SOX6, GMDS, UBE2E1, ARHGAP26, PPP3R1, SPARCL1, SNX27, ZDHHC14, EFEMP1, CDC42BPA, TSPAN9, OSMR, PRKG1, LDLR, PRSS23, FAM13C, TCF4, CPA6, ZFP36, SULF1, ARHGAP29, FOCAD, PDGFRL, MT-ND1, ARFIP1, TRANK1, GSN, GLUL, SDCCAG8, STAMBPL1, GPR173, MT1X, SRP19, CRISPLD2, RALGAPA2, CEP57L1, GPX3, ISM1, LRMDA, DCBLD2, RECK, ZC3H12C, PDE1C, SLC39A14, PDE7B, CDK14, EIF1, NRP1, COL6A1, RNF38, SDK1, PXK, ST3GAL5, ENSA, DUSP1, FKBP5, PPP1R15A, PDE7A, PDE1A, PIM1, CREBBP, EPS8, SERPING1, DIPK1A, MLF1, SEMA3C, FBLN5, FAT3, LOXL2, MTFR1, CHSY3, FER, MTMR8, AOPEP, CCNG2, AKAP13, CRY1, PICALM, STEAP4, PARD3B, OPHN1, MT-CO1, VGLL3, PLSCR1, RIMKLB, PXDNL, PDE4D, MAP4K3, ARHGAP6, MBNL1, NLGN4Y, NECTIN2, PEAK1, SSBP2, DENND4A, CENPP, MECOM, FGF13, GLI2, DDB2, MRTFA, KRIT1, APBB2, LYPLAL1, KLHL24, AZIN2, KIAA0040, ECHDC2, ITGA8, GFRA1, CACNB4, CPQ, TRERF1, STK24, INHBA, FILIP1L, PIK3R1, GALNT2, C1S, OXNAD1, IL7, ECM2, PRKAG2, YBX3, JAK1, DLC1, ADGRD1, NEGR1, OSBPL1A, LDB2, CEBPD, ZNF521, MKLN1, ATM, FRS2, ATF5, SMS, USP53, TBCK, PPP1CB, SOBP, EGLN3, TCAP, RBMS3, KIAA0319L, MIB1, SMURF2, EDA, DIAPH2, PGF, FHOD3, PCSK6, PRKCA, CECR2, NAV2, TNS3, LDLRAD3, SMIM14, PPHLN1, CHD9, AASS, FNBP1, PRKD1, PCOLCE2, DDX21, MCL1, SLC25A43, GLCE, TRHDE, ZFHX3, HNRNPU, DOCK4, NAMPT, DAAM2, PTBP2, FRMD6, PCED1B, EZH1, NXN, TAMM41, ORMDL1, ADGRE5, ETF1, PRICKLE1, OAF, SLC1A7, NUP98, ADAMTS12, KDM6A, SOX5, RNF144A, LAMC1, CPXM2, RUFY1, APOD, CAPN2, TBL1XR1, EBF1, APCDD1, MEIS2, FLNB, ITIH5, ZFX, SLC2A3, EFHD1, MME, TGFBR2, RARRES1, CCN2, PROCR, PON2, TPRG1, DLG2, PLXDC1, CBLB, ANKS1A, APOL3, SPIN1, AHDC1, SPRY1, SPATA6, ADK, LATS1, CAMK1D, NAV3, DST, CLASP1, GREB1, SKIL, NNMT, FRY, PARD3, TRIO, ADD3, AGPS, BCL2L14, LAMA2, XPO1, ELL, AFAP1L1, GLT8D2, PLCB1, TSC22D3, COL8A1, TLK1, SLC5A3, MT-ND2, MAST4, ELN, COL1A2, MSR1, TSHZ3, MITF, JDP2, ZEB1, NT5C2, NID2, SCARA5, CNTN4, ENOX2, STX16, STK32B, TNXB, CEP170, FBN1, NAP1L1, ADAMTS17, PHLPP2, ZBTB20, MTERF4, PCNX4, SH3PXD2B, CYP4B1, GNG2, STARD9, TSHR, REST, ARHGAP18, ATF7, EGFR, SGIP1, PALM2AKAP2, LSP1, PRR16, FN1, CCDC50, PDE5A, PTPRD, ANKS1B, TANC2, ARHGAP22, FBXL4, ALPK3, LRIG1, PLD1, PIP4K2A, FAP, EFNA5, TNNC1, EYS, IL1RAPL1, CAPN6, FAT4, PRG4, ASB3, VPS36, CAMK2D, DDR2, ATP2B1, PDLIM3, SRPK2, PDGFRB, DOCK9, DDX5, PLAU, VIT, MED13L, RUNX2, LTBP4, MYO1D, NCAM2, SEPTIN7, COL12A1, ARIH1, PDZD2, ARID5B, IFT140, SPTBN1, APC, EXOC4, USP9Y, SETD2, KCNMB4, MAX, CDH11, CTDSPL, FAM184A, ETS2, PREX2, TET1, CAMSAP2, CD34, ADAMTSL2, CSGALNACT1, MORC3, BACH2, RNF13, SLIT2, DNM3, TUBB6, FNDC5, BAZ2B, COL5A2, BMP5, IFI16, USP54, SPTLC2, F3, TET2, FOXO3, MT-ND4, CYBRD1, DPH6, COL4A2, AMZ1, COL6A2, NLGN1, SLC44A1, SPOCK1, SLC39A11, KCNIP1, MYL2, FAM13A, HECW2, PCOLCE, GREB1L, RHOJ, COL18A1, NR4A1, PCDH9, CD47, PDLIM5, IGFBP7, TNRC6A, ADGRA3, RNF150, KMT5B, IMMP2L, IQSEC1, COL15A1, SPECC1, ALDH1A2, NECTIN3, MAFF, ATP6V0A1, PLAGL1, ABCA10, RC3H1, CALCOCO2, RET, KLF4, ATG14, EBF2, FAM20A, KHDRBS3, COL11A1, KIAA0232, UTY, PLPP3, SEPTIN11, APBB1IP, ABCA9, MYH10, MPHOSPH8, MGST1, SLC2A13, SIK3, SPSB1, CFD, LPP, SOS1, NIPAL2, HIF3A, MAP2K6, SLC8A1, SCP2, SND1, ATG10, DPT, RFX2, TNC, CALCRL, MT-CYB, HMGCLL1, TWIST2, DCLK1, RBPMS, ROBO2, SESN1, ANK2, MTSS1, CREB3L2, TGFBR1, TRPC1, TBC1D19, MCF2L2, JUND, NBEAL1, CREBRF, MAP7D3, ZNHIT6, PTBP3, EXT1, MDFIC, ABCA8, EBF3, TMTC2, TTN, ITPR3, RTN4, PWWP3A, ANKRD28, CEP83, CD44, SGCE, HRH1, TIPARP, C6, PRKCE, ADAM17, THSD1, JMJD1C, AP3B1, TRPS1, SPECC1L, PRELP, CTIF, CCDC144A, TNNT1, ASAP2, NUP153, HTRA3, VAPB, CEP112, SLF2, FGF12, CXCL14, NDFIP1, CNKSR2, SPARC, ARHGAP35, ST8SIA1, BHMT2, RAB11A, FGD4, ESR1, PPP4R1, MYO9B, KLF7, STON2, DHRS3, FREM1, SLC25A45, CYTH3, ZNF680, ENOX1, SEMA5A, STARD13, ZFAND3, PPP2R3A, TMEM150C, STAG1, MIS18BP1, IER2, LTBP1, BCL6, PPP2R5E, TMCC1, EPB41L3, CELF2, EYA2, STK17B, ARHGAP10, ABLIM1, SVEP1, COL4A1, PRICKLE2, AHCTF1, ANXA1, ZNF462, PTEN, PLXDC2, NOVA1, KIFAP3, SPRED2, GRK5, CYP4X1, SKI, EEF2K, PLOD1, PTPRM, GOLIM4, CCND3, ZFP36L1, CCN5, MT-CO2, TXNIP, AUTS2, TMEM204, GAS7, ARL15, ROBO1, FERMT2, UBL3, IL34, LEPR, MAMDC2, BPTF, ABI2, GLI3, NINL, PER3, KLHL29, MRC2, KAZN, NFIX, LAMA4, KIAA1217, GALNT7, IQGAP1, PCNX2, QKI, PRDM6, SMC6, HMCN2, PCNX1, RLF, NKTR, EPC1, CREB5, LIMCH1, FNTB, SYNPO2, AFF3, BOC, TRIM5, RCOR1, JAG1, ZRANB2, TCF7L1, RDX, MICU3, NTM, PAM, FBLN2, FMNL2, OGA, ROR1, PIAS1, REDIC1, RAB1A, IGF1R, TPM4, LRP1B, MYADM, DMD, FGF14, CDC14B, ARHGEF3, WSB1, PTGFR, CD55, PLPP1, ZMYM4, FBXL7, CTNNB1, THBS2, AMPH, SOS2, TTC7A, VCL, RPLP1, RABGEF1, SQSTM1, TBC1D5, TAB2, COLGALT2, GPHN, MAP1B, MFF, ELMO1, TRIM2, METTL8, CSNK1G1, KIAA1671, MTUS1, TTC7B, MASP1, EHBP1, RGMA, KITLG, PDZRN3, ZNF592, DIP2C, UPF3A, STAT6, PAG1, HELZ, AKT3, AHNAK, SMOC2, SPRY2, ZNF251, HNRNPF, SFRP4, CHD1, NPTN, LDLRAD4, PPP3CA, SLC38A9, LATS2, PHLDB2, TTLL7, CSTPP1, COL14A1, SESTD1, PTPN9, ADAMTS5, FOXN3, FBXW8, SETX, ELF1, MYO6, B4GALT1, TPST1, COL3A1, GAREM1, PRPF40B, TRABD2B, BCAP29, FOSB, SWAP70, MAN1C1, MGAT5, PLXNC1, ANOS1, RIPOR3, CLIC4, CDK12, KCNMB2, JUN, GDI2, LIMD1, ADAMTSL3, HPSE2, ELOVL5, BICC1, FAM171A1, MEOX2, EPHA3, TTC3, LRRTM4, DOCK5, TJP2, PCSK5, LVRN, LTBP2, KCNT2, NRK, PHACTR2, AOX1, CEP192, GPSM2, GFPT2, PPP2R5C, TTC14, TGFBR3, PLCB4, PAMR1, DPYSL3, ENG, GALNT10, ABI3BP, ANO6, ADGRL2, CCN1, AKNAD1, KAT6B, BHLHE40, NEB, CTNND1, MYH7, CTTNBP2, ULK2, METTL25, ITGBL1, NAV1, FOS, CARMIL1, GPRC5A, SECISBP2L, SLC1A3, TRIM8, DLD, KIF13A, YEATS2, DTWD1, XRN1, DMTF1, FOXP2, SAMHD1, ACACA, TBC1D22A, KCTD9, PITPNB, MBNL2, TTC39C, CLMP, DYNC1I1, FOXP1, XYLT1, MAML2, C1RL, KLF6, PDXDC1, TMTC1, MOB3B, FAM162B, TFPI, PPFIBP1, ANKUB1, AFF1, NFATC3, DSTN, ANKAR, PHF3, NID1, CABLES1, SMARCA2, NFIA, MMP16, ARL17B, HIPK3, NFAT5, THRB, RAF1, GASK1B, TPM1, IGFBP6, RALY, STK38, ACVR1, MYOF, SEMA4A, IGF1, SORBS2, NOX4, ADA, PAPPA, HIVEP3, CMSS1, TNS1, FMNL3, INPP4A, ADH1B, APP, SOCS3, ZDHHC7, ADARB1, ARHGAP24, NFATC2, LAMB1, TMEM45A, CUTC, NIBAN1, GPC6, BICD1, GPATCH2L, ARHGAP21, TENM4, SIPA1L1, NFKBIZ, CPED1, FAM107B, RAB30, CAB39L, GAB2, VIM, GATAD2B, MICU2, WWTR1, ITSN1, UTRN, PBX1, ABCA5, GALNT15, SHTN1, ARHGEF10, NSD3, PAK3, GHR, SUPT3H, SCD5, PHF21A, ZBTB16, RAPH1, CFAP161

Column: res-133-791-s005.xlsx-FAPs_nonPAD_Cluster_Markers-Gene
Genes (678): ABL2, USP12, GAB1, EFNA5, ALDH1A1, ANOS1, TRPS1, LRRTM4, KIAA1755, KCNS3, PLD5, PACSIN2, UGGT2, SCN7A, SMOC2, FGF13, MCF2L2, LRRC8C, SLC7A14, COL3A1, ST3GAL6, TC2N, PXDNL, CMIP, CYP4X1, STRADB, PDE1A, ANKUB1, ADGRL2, CLDN11, SRGAP1, PLD1, AUTS2, SPRY1, SEPTIN11, GNG2, PLEKHH2, RHOJ, INSR, CCND3, SEMA5A, IL1RAPL1, TPM1, DPP6, PACS1, CPED1, TASOR2, CECR2, PPL, FGFR1, FMNL2, DYNC1I1, CDK8, NEB, USP3, COL6A3, GULP1, PID1, EEA1, GPC6, RHOBTB3, ZFAND3, LDLRAD4, CALCRL, PDE4D, QTMAN, GFPT2, GLCE, MYBPC1, PCSK6, BICC1, CDH18, DMD, ADH4, SMURF2, COL15A1, EMILIN2, CYRIB, DHRS3, KCNIP1, ARHGEF3, LIMD1, L3MBTL4, TLN2, BMP6, RGMA, NAV1, NIBAN1, AGMO, TMEM144, PXN, CARHSP1, CLMN, AJAP1, TNNC1, AGAP3, RET, PARD3, TRDN, IGF2R, STRN3, PLCB4, FOXO1, PODN, HSPG2, ALPK3, SPATA6, MAML2, NCALD, ITGA11, PLXNA2, EEF2K, GNAS, TLL2, ARID2, MLXIP, FBN1, SOX5, NFIA, ABLIM3, ITGA5, PTGIS, EXT1, PDE7A, STK32A, RUNX2, ADAMTSL3, RALGPS2, MALRD1, ANKS1B, RPLP1, CUX1, PPARG, EDA, TCF12, STIM1, ANKRD12, SORBS2, SLC2A13, APBA1, ASAP2, AKAP10, ASH1L, KCNMB2, TPST1, AGAP1, SHISA6, PDLIM5, SGCE, FYN, PAMR1, SPAAR, NBEA, LTBP2, SLC4A7, PAPSS2, FHIT, ALDH1A2, ABI3BP, TMEM108, ARHGAP20, RABGEF1, MBP, WSCD2, KAZN, ENOX1, EPB41L3, AHNAK, MME, PLXDC1, NCAM2, ITGA8, CXCL12, CD44, BOC, SRGAP2, PDCD6IP, LRRC7, PDE7B, PRKG1, ARHGAP18, ARHGAP22, LSP1, CKM, LAMA2, DYRK1A, SPTAN1, FAP, DCHS2, DENND5A, ACKR3, PDE5A, MUSK, DNM3, TXNIP, LIMA1, ADAM19, RORA, ZNF423, FHOD3, SH3PXD2B, RAPGEF1, GFRA1, NHSL2, TPT1, F3, HEG1, ALPK1, EYS, ERGIC1, NEGR1, RGN, TPM2, PICALM, SPECC1, ZC3H12B, BMP2K, IGFBP7, BASP1, YAP1, CORO2B, DENND2A, GHR, FIGN, SETBP1, BMPR1A, HIF3A, ST8SIA1, USP54, TRIO, SPSB1, FBXL7, PHLPP1, CACHD1, SMAD1, FAM110B, PDGFD, PHACTR2, MYL2, HPSE2, ATP2B4, SPRED2, GRK5, CD55, CFH, CDC42BPB, PPM1L, CD34, PITPNC1, USP53, KCTD9, RND3, ARHGAP24, GSN, IQSEC1, NCK2, CLIP1, MCOLN3, OGDH, ZMYM4, MITF, HDAC7, GLIPR2, RAB28, RAPH1, SPAG17, SREBF1, PLAC9, METTL15, PRIMPOL, ADK, PRRC2C, MAMDC2, FOCAD, ALG13, STON2, ATOSA, ARHGAP29, TRPC1, RBMS1, SNTB1, JAZF1, LARP1B, ENPP2, ABCA6, LRP1B, GALNT16, SPATS2L, STARD13, ERBIN, CORO1C, MORC3, SLIT2, ZC2HC1B, RUSC2, EPHA7, KIAA0232, PCNX2, MAPKAP1, STK39, CUEDC1, HYCC1, STAG1, ZC3H6, DDR2, BAZ2B, PDE1C, PLAGL1, ANGPT1, GALNT10, PTGDS, SPRY4, BACH2, APBB2, MOB3B, MYOF, SDCCAG8, UTY, MTMR8, SLC8A1, COL4A2, GALNT7, GASK1B, TCF4, RAP1A, FLRT2, RIN2, TNXB, NCOR2, CELF2, TNIK, SUSD1, DST, DNMBP, NCKAP5, WDFY2, ZNF704, PDGFRB, CAMK1D, MGST1, PRKCE, KIRREL1, EHBP1, RFTN1, MT-CO3, EBF1, LMX1A, HUNK, KANK1, PER3, RFTN2, FAT3, DLGAP4, NAV3, SRPK2, PSD3, PLPP3, APBB1IP, CREB5, ARHGAP10, BCHE, TMTC1, CLSTN2, MT-ATP6, DOCK5, TTN, ABCA10, FILIP1, PTPRD, TSHZ2, SOX6, CSRNP3, CMYA5, SUPT3H, PCOLCE2, SLC44A1, ACVR2A, NAALAD2, TTC28, COLEC12, BICRAL, CAMSAP2, MAST2, RNF180, CALD1, ATP2B1, ITGBL1, ROR1, RRAS2, SLC9A9, ARHGAP21, HMGCLL1, COL8A1, FMO2, QKI, EFHC1, KCND2, UBE2K, DAPK1, OPHN1, SESTD1, TRHDE, LPP, TNS3, NCOA1, SASH1, NOVA1, CA3, CTDSPL, MT-CO1, SDC2, REV3L, SMAD3, FNDC1, CCDC144A, SPARCL1, LYPLAL1, ADAMTS17, FER, PARD3B, RNF150, WASHC3, NR3C1, PTPRG, GAS7, ADCY9, EGFR, DDX5, EMC10, DOK6, STAC, FERMT2, PTPRM, TNFAIP2, FBLN5, RNF144A, CCDC102B, NHSL1, CYP4B1, JUNB, ATP8B1, SMG6, SH3D19, IL7, GRID2, FRMD6, DBN1, ABL1, GARNL3, MXRA8, TRIOBP, MEDAG, TASP1, GUCY1A2, COL5A1, RAB10, TAOK1, ZEB1, COLGALT2, CLMP, NID2, PAG1, SIPA1L3, ADAMTS5, TMEM132C, SEMA3C, SH3PXD2A, TRAM2, ADAMTSL4, CARMIL1, TGFBR3, CDH11, DOCK10, AXL, PDZD2, AP3B1, LRBA, SPSB4, ABR, LTBP1, PAPPA, ZFC3H1, DNAJC1, PDZRN3, ANK2, TRPM2, TBC1D4, FAM13A, LAMB1, ACTA1, LEPR, RAP1B, TRAF3, COL5A2, NAV2, ABCC1, PREX2, DNM1, WWC2, HIVEP1, PRSS23, AMPH, PTBP3, GRB10, UPF3A, TENM4, CACNA2D3, MYO1D, CYP7B1, CATSPERB, UAP1, PLCB1, MT-CO2, ZSWIM6, AGTR1, VCAN, DOCK7, MYO9A, MTUS1, ARID1A, USP32, LDLRAD3, SDK1, SYNE1, ERBB4, PROCR, FAM162B, WSB1, ABCA9, CCN5, ADAMTS2, GSK3B, UBE3C, FRMD4A, PCDH7, FOXP2, ADGRD1, TNNT1, TBC1D16, PLOD1, TFPI, TBC1D12, RHOQ, HMCN1, PAM, NTM, LRRC4C, LAMC1, DOCK4, NXN, TWIST2, RBPJ, LRIG1, SRSF11, TRERF1, SEMA6A, VPS8, ARHGAP35, SLC25A37, CTNNA1, ADAMTS12, BMPER, DLG2, MAST4, COL18A1, GLRX, PTEN, SRGAP2B, PCED1B, PDXDC1, THSD7A, COL4A1, LIFR, CRISPLD2, CAPN6, PBX3, PTK2, ZBTB20, PTGFR, CPNE8, SPECC1L, CAPZB, TTC7A, AGFG1, PRICKLE2, GBF1, ARHGEF10L, FAR2, MAP4, TAOK3, ELMO1, NOX4, SRGAP2C, AHDC1, APCDD1, PTPRE, ZNF609, ADAM33, USP9Y, ENPP1, FUT8, IGF1, THBS4, CADPS2, FREM1, KLC1, NRK, SCARA5, C1RL, MB, STK32B, TMEM165, HERC4, FBLN2, EFEMP1, NR1D2, ABCA8, DHRS12, TNS1, COL5A3, FGF14, MAP3K1, DCLK1, AOX1, ZMIZ1, SH3RF1, TRIP12, CNTN1, C3, PLXDC2, TENM1, AFF3, MTCL2, EPHA3, RASSF9, ZNF385D, DISC1, HECW2, TMTC2, LTBP4, PURA, FGD5, TCAP, SLC60A2, MYO9B, SGIP1, ITIH5, ADD1, ZC4H2, FGF12, FSTL1, MFAP5, CYBRD1, PIK3C2B, ACACA, SPTBN1, FLNB, LRMDA, CPA6, CYRIA, LPCAT2, MRTFA, AZIN2, NPIPB5, MYH7, ARIH1, GLUD1, XYLT1, ANGPTL1, MAPK10, ARHGEF10, CDK6, TRAK1, CXCL14, MBNL3, TIMP3, GUCY1A1, ADAMTSL1
